Paper: PMC8490448
Source: Rummagene, which extracts columns of genes from supplementary tables. Genes are given as human symbols even where the study used another organism, and not in the table's order.

Column: 41598_2021_98804_MOESM2_ESM.docx-0-CD4_CD45RO_cell; 41598_2021_98804_MOESM2_ESM.docx-0-CD4_CD45RO_cell_1
Caption: in the lesional blood highly expressed genes relating to cancer progression and CTCL pathogenesis: RG**S1**  Supplementary Table S1
Genes (42): CACNA1A, MYOM2, CSMD2, MAP3K19, PCDHGA8, NYAP2, RYR2, FPR3, RDH10, RP1L1, USH2A, ESRRB, CNTN2, PAX6, TTLL6, ZNF683, TLR7, NOS2, SGK1, ARHGAP36, LRRK1, TNR, SH3PXD2B, CLTCL1, CACNA1E, SLCO5A1, ZAN, GRIK4, PALLD, RAPGEF3, DNAH9, NR4A2, RGS1, ADGRF3, ANK2, DSG2, TNFRSF21, PLB1, AQP5, FZD5, TENM4, HES1

Column: 41598_2021_98804_MOESM2_ESM.docx-0-CD4_CD45RO_cell_2
Caption: in the lesional blood highly expressed genes relating to cancer progression and CTCL pathogenesis: RG**S1**  Supplementary Table S1
Genes (206): NOBOX, KIF5A, HBB, RHOXF2, PLEKHG6, NHERF4, PTGS2, ATP8B1, ENTPD3, PLCB4, KRT7, MYH7, GAD1, LDHD, MADCAM1, SEC14L2, ZSCAN31, ABCA8, PLIN1, ZNF610, POTEM, DPYSL5, GPR84, NMU, FABP6, CYS1, NHLRC4, GRM6, ACP4, AQP4, SKA3, ATP2B2, CDSN, SIX3, PRR9, KLHL33, ASIC4, RUSC2, PHOX2A, TRPM5, BOD1L2, KRTAP9-4, GAS2L3, ITGB4, EFR3B, PTPRG, OR9A4, OR8H3, MEX3D, ACTL7B, DNAH14, PCDHGC3, SPP1, ALDH3B1, CDH4, LILRA5, SCARA5, C16orf96, C19orf67, MAGI1, ZNF429, TMEM35B, MAGEB1, COL6A1, HES7, TMPRSS9, KCNMB3, GFAP, TMEM60, SLC34A2, MMP16, NCAN, SSTR1, LGALSL, FEZ1, TMC7, FBXW12, COL20A1, DIRAS3, OR51B4, CPNE6, CACNA2D1, RPL3L, COXFA4L2, RAB3C, RNF180, HAS1, CAMK1, ZMYND15, SPATA31E1, CLDN23, NLGN2, MAJIN, SPNS2, SPTBN2, ALDH1A1, SPATA31F3, CRPPA, ASB16, GPRIN1, FOXL2, ARHGAP28, NAALADL2, EFEMP1, PROM2, AMHR2, ASF1B, ARHGEF33, SPAAR, DCHS2, CTRB1, AP3B2, SLC22A3, PCDHGB1, SHF, ASXL3, CD8B2, EPHA5, LGALS4, SCARB1, ABCA12, STON2, RGL3, IL31RA, PRSS8, DNAI3, TMIGD3, TNNT1, TNFRSF10C, CD300LF, DSP, TEAD3, TMEM132D, CHRNG, CPLX2, KCP, RNASE2, PTK6, OBP2A, LRAT, SGCD, CCDC38, PARVA, GPR152, UNC13A, UNC5A, FAM209A, FAM81A, CA14, FRK, SRRM3, PSMB11, SMIM45, CXCL8, SCIN, CDC25C, FBXO10, AJUBA, PRR19, AMZ1, DIO2, FSHR, RIMBP2, KCNK2, CLCA1, B3GALNT1, GRIN2C, BRICD5, HS6ST2, ARHGEF10L, A1BG, ANKRD34C, TAFA3, SYT10, DDN, MUC6, ERVV-2, MEDAG, SPRR4, HYI, BRSK2, SIGLEC6, SHROOM2, CXCL1, TPSG1, ACTL8, LCN2, JPH3, UGT3A1, ODAD1, ZFR2, PRELID2, NXPH3, HSPA6, ZCCHC12, CDK18, PRUNE2, IL12B, POU2F3, BEST1, FKBP1B, PTPN5, ERN2, LRGUK, GPR119, ACSBG2

Column: 41598_2021_98804_MOESM2_ESM.docx-0-CD4_CD45RO_cell_3
Caption: in the lesional blood highly expressed genes relating to cancer progression and CTCL pathogenesis: RG**S1**  Supplementary Table S1
Genes (211): KCNK2, CDH4, C19orf67, ZNF610, GRM6, DNAH14, PRR9, TMEM132D, COL6A1, UNC13A, JPH3, ACTL8, ZSCAN31, RGL3, BEST1, POTEG, LCN2, RAB3C, AQP4, TEAD3, AMHR2, CD8B2, LDHD, PTK6, MEX3D, IL12B, UNC5A, PLEKHG6, ADORA3, SPATA31F3, ALDH1A1, SPAAR, GRIFIN, PRUNE2, GFAP, LILRA5, OR51B4, NXPH3, EFR3B, PHOX2A, IL31RA, ERN2, CPLX2, ACSBG2, HAS1, KRTAP9-4, FABP6, NHLRC4, POU2F3, DIO2, RNASE2, ABCA12, ENTPD3, SPNS2, PARVA, CXCL8, ANKRD34C, ACTL7B, NLGN2, OR9A4, ARHGEF33, BOD1L2, FKBP1B, ZMYND15, ZCCHC12, HSPA6, CDK18, SMIM45, TMC7, SPATA31E1, MYH7, ALDH3B1, TNNT1, GAD1, FBXO10, SLC22A3, SSTR1, TMEM35B, OR8H3, CHRNG, SYT10, CTRB1, KCNMB3, GPRIN1, DCHS2, CYS1, PTPRG, PCDHGB1, MAJIN, PROM2, SEC14L2, ASF1B, HNF1B, PLCB4, COXFA4L2, CACNA2D1, CDC25C, MMP16, PCDHGC3, CD300LF, PTPN5, LGALSL, TAFA3, NHERF4, FAM81A, DPYSL5, ACP4, NAALADL2, FBXW12, PNLIPRP2, TNFRSF10C, TRPM5, EFEMP1, KRT7, LGALS4, GRIN2C, A1BG, RHOXF2, SGCD, TMPRSS9, SLC34A2, TMEM60, GPR152, ARHGEF10L, SIX3, SCIN, NMU, ASXL3, MUC6, MAGI1, EPHA5, PLIN1, CCDC38, PSMB11, DIRAS3, RUSC2, SRRM3, ITGB4, RIMBP2, ZNF429, FSHR, ODAD1, ARHGAP28, DHRS11, GPR84, B3GALNT1, ATP2B2, STON2, HYI, BRICD5, CAMK1, RNF180, SPRR4, DSP, NOBOX, ZFR2, KIF5A, FRK, AMZ1, SKA3, ATP8B1, KCP, FOXL2, HBB, COL20A1, ASB16, PTGS2, SIGLEC6, CLDN23, FEZ1, AP3B2, DNAI3, GAS2L3, MEDAG, AGBL1, ERVV-2, SCARB1, ABCA8, SHF, CA14, GPR119, BRSK2, PRR19, PRELID2, SPP1, FAM209A, PRSS8, LRAT, C16orf96, CPNE6, SHROOM2, OBP2A, MADCAM1, SPTBN2, ASIC4, HS6ST2, AJUBA, SCARA5, LRGUK, CRPPA, CLCA1, CDSN, TPSG1, CXCL1, MAGEB1, NCAN, UGT3A1, RPL3L, HES7, KLHL33, DDN
